Paper: PMC7947618
Source: Rummagene, which extracts columns of genes from supplementary tables. Genes are given as human symbols even where the study used another organism, and not in the table's order.

Column: fonc-11-612778.nxml--Unnamed_0
Caption: cancer cells ( Figure 2D ), Top 275 metabolite with expression value shown in **Table 1**  Top metabolite with their expressionGLUT1GLUT3-HK2PFKLALDOAGAPDHPGK1PGAM1ENO1ENO2PKM2PDK1PFKFBP1
Genes (11): ALDOA, ENO1, ENO2, GAPDH, HK2, PDK1, PFKL, PGAM1, PGK1, PKM, SLC2A1
